Paper: PMC4014385
Gene lists read by software from the paper's tables and supplementary files (Rummagene). Names were converted to human gene symbols, whatever the organism studied; row order is not kept.

Column: ijn-9-2117.pdf-0-Formulation; ijn-9-2117.pdf-3-Formulation
Genes (10): ATP5PF F10 F11 F12 F2 F3 F5 F7 F8 F9
